Source: Rummagene, which extracts columns of genes from supplementary tables. Genes are given as human symbols even where the study used another organism, and not in the table's order.

Genes (29): ASS1, B2M, BKGD, C7, CCT6B, CHGA, DBH, ENO1, ENO2, FH, FKBP4, GOT1, GOT2, GSTP1, HMGB1, HSP90AA1, HSPA4, IGFBP2, LDHA, MDH2, PSMA1, PSMA8, SET, SPARC, STMN1, TPI1, UCHL1, VCP, YWHAE
Column: 7946021.f1.xlsx-Suppl_table_1-Unnamed_1; JO2018-7946021.nxml--Unnamed_1
Caption: Supplementary Table 1: detailed information of protein identities, peptide sequences, and spot intensities of differentially expressed proteins between SK-N-SH and SK-N-AS secretomes. Supplementary Table 2: STRING with GO-term cellular component analysis of the significant proteins. Supplementary Table 3: panther protein classification of the significant proteins. Supplementary Table 4: GO-term biological process of the significant proteins using David functional annotation. Supplementary Table 5: detailed information of patient characteristics, clinical outcomes, and HMGB1 mRNA expression in 498 pediatric neuroblastomas adopted from the NCBI GEO database, accession GSE49711  Click here for additional data file

Paper: PMC6311239
